Source: Rummagene, which extracts columns of genes from supplementary tables. Genes are given as human symbols even where the study used another organism, and not in the table's order.

Genes (2346): A3GALT2, AAGAB, AAMDC, AARS1, ABCA4, ABCB9, ABCC9, ABCD3, ABHD10, ABHD17C, ABI3, ABI3BP, ABITRAM, ABTB2, ACBD4, ACBD6, ACHE, ACKR5, ACLY, ACOX1, ACP2, ACSM5, ACSS2, ACTA2, ACTBL2, ACTR1A, ACTR1B, ACTR2, ACTR3C, ACTRT2, ACVR2A, ACYP2, ADAMTS1, ADAMTS15, ADAMTS5, ADAMTS6, ADAMTS8, ADAMTS9, ADAMTSL3, ADAT1, ADCY5, ADD3, ADGRV1, ADIPOR1, ADK, ADM, ADO, ADRA2B, ADRB2, ADSS2, ADTRP, AEBP2, AFAP1L1, AFG3L2, AFTPH, AGBL2, AGBL4, AGPAT5, AGPS, AIG1, AKAP13, AKIP1, AKIRIN1, AKR1B1, AKR1B10, AKR1B15, AKR1C1, AKR1E2, ALG12, ALG8, ALK, ALKBH5, ALOXE3, ALPK3, ALS2CL, AMH, AMPD3, ANAPC1, ANAPC13, ANAPC15, ANAPC16, ANGPTL5, ANK3, ANKDD1A, ANKEF1, ANKRD16, ANKRD22, ANKRD31, ANKRD35, ANKRD36, ANKRD36C, ANKRD46, ANKRD55, ANKRD60, ANP32D, AOC2, AP1B1, AP2B1, AP3D1, AP3M1, AP3M2, AP4E1, APAF1, APBB1, APEH, APLF, APLP2, APOB, APOBEC4, APOC2, APOC4, APOF, APP, AQP1, AQP11, AQP4, ARG1, ARHGAP12, ARHGAP17, ARHGAP24, ARHGAP29, ARHGAP42, ARHGEF26, ARHGEF3, ARID1A, ARID3B, ARID5B, ARL14EP, ARL4A, ARL5B, ARL6IP4, ARL6IP6, ARLN, ARMC2, ARMS2, ARNT, ARPC2, ARPC5, ARSB, ARSK, ARVCF, AS3MT, ASAP2, ASCC1, ASIC2, ASPN, ATAD1, ATF1, ATF4, ATG3, ATG7, ATOH7, ATP13A1, ATP13A3, ATP1A1, ATP1B3, ATP2B1, ATP4B, ATP5F1E, ATP5IF1, ATP5MC1, ATP5PF, ATP5PO, ATP6V0A1, ATP8B4, ATR, ATRIP, ATXN1L, ATXN3, AUTS2, AZIN1, B3GNT9, BAAT, BABAM2, BACE1, BAG4, BAG5, BANK1, BBIP1, BCAP29, BCAR1, BCAR3, BCAS3, BCKDHB, BCL11A, BCL2, BDH2, BDNF, BECN1, BEND7, BFSP1, BFSP2, BHLHE41, BLOC1S5, BMAL2, BMP4, BMP8A, BMPR1B, BNIP1, BNIP3L, BOD1, BORCS7, BPGM, BRIP1, BRWD1, BTBD16, BTBD18, BTG1, BTRC, BUB1B, C11orf16, C11orf24, C11orf58, C11orf87, C12orf71, C15orf61, C17orf75, C19orf12, C1D, C1GALT1, C1orf105, C1orf116, C1orf162, C1orf185, C1orf21, C1orf74, C22orf23, C22orf31, C3orf18, C4BPA, C4BPB, C5, C5orf47, C8orf76, C8orf88, C9orf152, C9orf50, CA7, CAB39L, CABCOCO1, CADM1, CADM2, CALCOCO2, CALCRL, CAMK2G, CAND1, CAPN12, CAPZA1, CARF, CARS2, CASP12, CASP4, CASP9, CASQ2, CAST, CASTOR1, CAT, CATSPERE, CAV2, CBFA2T2, CBLL1, CBS, CBX1, CBX3, CBX5, CCDC117, CCDC121, CCDC126, CCDC141, CCDC154, CCDC157, CCDC158, CCDC163, CCDC17, CCDC178, CCDC28A, CCDC30, CCDC32, CCDC33, CCDC43, CCDC51, CCDC62, CCDC66, CCDC7, CCDC71L, CCDC77, CCDC8, CCDC91, CCER1, CCL1, CCL11, CCL13, CCL2, CCL7, CCL8, CCNB2, CCNE2, CCNI, CCNI2, CCNT2, CCP110, CCT2, CCT4, CCT6A, CCT6B, CCT8, CD151, CD247, CD274, CD28, CD34, CD38, CD55, CDC123, CDC16, CDC25A, CDC37L1, CDC42BPA, CDC7, CDCA7, CDH11, CDH13, CDH17, CDK1, CDK10, CDK11A, CDK12, CDK17, CDK2AP1, CDK5RAP3, CDK6, CDKAL1, CDKN2A, CDKN2B, CDKN2C, CDYL2, CEBPG, CEBPZ, CEBPZOS, CELA2A, CELA2B, CELF2, CENPE, CENPK, CENPP, CEP120, CEP126, CEP152, CEP164, CEP192, CEP41, CEP57L1, CEP63, CEP68, CEP85L, CERCAM, CERKL, CERS2, CERS5, CERS6, CES2, CETN3, CFAP119, CFAP300, CFAP418, CFAP43, CFAP54, CFAP58, CFAP69, CFAP70, CFAP97D1, CHAC1, CHD1, CHD6, CHEK2, CHIC2, CHMP1A, CHMP4C, CHRM2, CHRM4, CHRNB3, CHST6, CHST9, CHSY1, CHTF8, CIAO1, CIAO3, CIRSR, CISD2, CITED2, CKLF, CKLF-CMTM1, CLCA1, CLCA2, CLCA4, CLCN6, CLCN7, CLDN14, CLDND1, CLEC18A, CLEC19A, CLHC1, CLN8, CLNS1A, CLP1, CLPB, CLPTM1, CLRN2, CMIP, CMSS1, CNGA3, CNGA4, CNIH1, CNN3, CNNM2, CNOT12, CNOT9, CNP, CNTF, CNTRL, COA5, COG5, COG6, COG8, COL15A1, COL17A1, COL21A1, COL24A1, COL28A1, COL3A1, COL6A1, COL6A3, COLGALT2, COMMD1, COMTD1, COPS9, COPZ2, COQ2, COQ8A, COX14, COX5A, COX6A1, COX7C, CPA2, CPA4, CPA5, CPEB2, CPEB4, CPM, CPN2, CPSF2, CPXM1, CR1, CR2, CRADD, CRAT, CRB1, CREB3L4, CREG1, CRELD2, CRIP3, CRIPT, CRK, CRY2, CRYAA, CRYBA4, CRYBB1, CRYBG3, CSDC2, CSDE1, CSK, CSNK1G3, CSNK2A2, CSPG5, CSRP1, CSTPP1, CTAGE1, CTLA4, CTNNB1, CTNNBL1, CTNND1, CTRB1, CTRB2, CTSB, CTSK, CTSS, CTTNBP2NL, CTXN3, CWC15, CWC22, CWF19L2, CYB5B, CYB5R1, CYBRD1, CYLD, CYP11A1, CYP17A1, CYP19A1, CYP1B1, CYP26B1, CYP27B1, CYP4F3, CYTH1, CYYR1, DACH1, DAG1, DAPP1, DAZAP1, DBF4B, DCAF16, DCAF17, DCAF4, DCAKD, DCBLD1, DCBLD2, DCLK3, DCLRE1A, DCN, DCUN1D2, DDHD2, DDI2, DDIT4L, DDX19B, DDX21, DDX50, DDX55, DEF8, DENND2B, DENND3, DHODH, DHX30, DHX36, DHX58, DIAPH3, DIRAS2, DLD, DLEU7, DLG1, DLL4, DLX1, DMRTC2, DNAAF10, DNAH17, DNAJB1, DNAJB7, DNAJC11, DNAJC24, DNAJC27, DNAJC7, DNAJC9, DNAL4, DNM3, DNTTIP2, DOCK8, DOT1L, DPF1, DPF3, DPP4, DPY19L3, DR1, DRC4, DSCAML1, DSTN, DTD1, DTWD1, DUS4L, DUSP1, DUSP14, DUSP29, DUSP3, DUSP5, DUT, DYNC1I2, DYNC1LI2, DYNLT5, DYRK3, DYRK4, E2F8, EBF1, EBLN2, EBPL, ECD, ECHDC1, ECSIT, ECT2L, EDEM2, EDRF1, EEF1AKMT2, EEF1AKMT3, EFEMP1, EFNA5, EFR3B, EHD4, EID1, EIF1B, EIF2AK4, EIF2B1, EIF2B4, EIF2D, EIF3M, EIF4EBP3, EIF4G2, EIF5, EIF6, ELAVL2, ELAVL4, ELF1, ELK3, ELMOD2, ELP1, ELP6, EMCN, EMID1, EML4, ENDOD1, ENO1, ENOSF1, ENOX1, ENPP3, ENTPD3, EPAS1, EPB41L2, EPB42, EPC1, EPC2, EPHA4, EPYC, ERAP1, ERAP2, ERBB4, ERCC1, ERCC4, ERI1, ERMAP, ERN1, ERP44, ESR1, ESYT1, ESYT3, ETAA1, ETNK2, ETV1, EVI2A, EVI2B, EXOC6B, EXOSC5, F2, FABP12, FABP2, FAF1, FAM117A, FAM124A, FAM133B, FAM13A, FAM161A, FAM167A, FAM168A, FAM170A, FAM174B, FAM180A, FAM186A, FAM227B, FAM228A, FAM228B, FAM47E-STBD1, FAM81A, FARP2, FAS, FBF1, FBH1, FBLN7, FBN1, FBN2, FBXL8, FBXO15, FBXO17, FBXO21, FBXO36, FBXO38, FBXO48, FBXW2, FDFT1, FER, FERRY3, FES, FFAR4, FGD6, FGFBP3, FGR, FHIP1B, FHL2, FHL3, FIGN, FILIP1L, FIP1L1, FKBP1B, FKBP7, FKRP, FLII, FLRT2, FMNL2, FNBP1L, FNBP4, FNDC1, FNDC3B, FNDC4, FNDC8, FOLR1, FOLR3, FOSB, FOSL2, FOXJ3, FOXO3, FOXP1, FRK, FRS2, FSAF1, FSBP, FST, FTSJ3, FUBP1, FURIN, FXYD2, FZD2, FZD5, G0S2, G6PC3, GAB1, GAB2, GABARAPL2, GABPA, GABPB1, GALNT12, GALNT3, GALNT4, GALR2, GAPT, GARIN1B, GAS1, GAS2L2, GASK1B, GATA6, GBP1, GBP2, GBP3, GBP4, GBP5, GBP6, GBP7, GCAT, GCG, GCKR, GCLM, GCNT3, GDE1, GDF9, GDI2, GEM, GET1, GFM1, GGT7, GHRH, GHRHR, GIGYF1, GINS2, GINS3, GJA9, GLDN, GLIS3, GLMN, GLRB, GLS, GLS2, GM2A, GMDS, GNAI1, GNAS, GNB4, GNGT2, GNL3, GNPAT, GOLGA6L4, GOLPH3L, GOPC, GOSR1, GOSR2, GP2, GPA33, GPAT2, GPBP1L1, GPN1, GPR12, GPR15, GPR155, GPR22, GPRC5D, GRAMD2B, GRB10, GSAP, GSPT1, GSTCD, GSTO1, GSTO2, GTF2H3, GTF3C2, GTPBP10, GUCY1A1, GUCY1A2, GUCY1B1, GXYLT1, GYS2, H1-2, H1-7, H2AC11, H2AC12, H2AC13, H2AC14, H2AC17, H2BC11, H2BC12, H2BC13, H2BC14, H2BC17, H2BC3, H3C10, H3C11, H3C12, H3C3, H4C11, H4C12, H4C13, H4C9, HAAO, HAGHL, HAL, HAO1, HARS2, HAS3, HAUS6, HAUS8, HAX1, HBEGF, HBP1, HCRTR2, HDAC4, HDC, HDDC2, HDGFL1, HECA, HEMK1, HERC4, HES7, HEXIM1, HEY1, HFE, HHIPL2, HIBCH, HIF1AN, HIGD1B, HINT3, HIP1, HIVEP1, HIVEP2, HJV, HLX, HMGN2, HMGN3, HNRNPA1, HNRNPA2B1, HNRNPH3, HNRNPR, HOMER3, HORMAD1, HOXA10, HOXA11, HOXA13, HOXA2, HOXA3, HOXA4, HOXA5, HOXA6, HOXA7, HOXA9, HOXB1, HOXB13, HOXB2, HOXB3, HOXB6, HOXB7, HOXB8, HOXB9, HOXD1, HOXD10, HOXD11, HOXD12, HOXD8, HOXD9, HPCAL4, HPGDS, HPS4, HPX, HRCT1, HRK, HS2ST1, HS3ST1, HSCB, HSD11B1, HSD17B2, HSD17B6, HSD3B7, HSF2, HSF2BP, HSF4, HSF5, HSPB9, HTR1D, HTR4, HYCC1, HYI, ICA1, ICA1L, ICOS, IDH2, IFIT2, IFNA10, IFNA14, IFNA16, IFNA17, IFNA21, IFNA4, IFNA5, IFNA6, IFNA7, IFNA8, IFNE, IFNG, IFNL1, IFT172, IFT70A, IGF1, IGF2R, IGFBP1, IGFBP2, IGFBP3, IGFBP5, IGSF5, IHO1, IK, IKBIP, IL10RA, IL17A, IL18BP, IL21R, IL23A, IL26, IL6, IMMT, IMPA1, IMPG2, INA, INHBA, INO80E, INPP1, INPP4A, INPP5B, INPP5J, INSC, INTS2, INTS4, INTS8, INVS, IP6K2, IPCEF1, IPO7, IPO9, IPPK, IQCH, IRAK1BP1, IRF1, IRF5, IRF6, IRS1, ISLR, ISOC1, IST1, ITGA1, ITGA10, ITGA11, ITGA4, ITGA5, ITGB1, ITGB5, ITIH4, ITPRID2, ITPRIP, ITPRIPL1, ITSN2, IVD, IZUMO3, JAG1, JAZF1, JCAD, JMJD1C, JMJD6, JMJD7, KANK1, KAT2A, KAT2B, KAT6B, KAT7, KAT8, KCNA4, KCNB1, KCNG1, KCNIP2, KCNJ8, KCNK18, KCNK3, KCNMB2, KCNMB4, KCNQ5, KCNRG, KCTD21, KDM3A, KDM4D, KDM4E, KDM5A, KIAA0753, KIF18A, KIF5B, KIF5C, KIFC3, KITLG, KLF14, KLF3, KLF7, KLHDC10, KLHL25, KLHL42, KLHL7, KLHL9, KLLN, KMT5A, KNSTRN, KNTC1, KPNA3, KPNB1, KREMEN1, KYAT3, KYNU, L3MBTL1, LAMB1, LAMB4, LAMC1, LAMC2, LAMTOR1, LAPTM5, LARP4, LCA5, LCA5L, LDAH, LDB1, LDHB, LDLRAD4, LEAP2, LEF1, LEMD3, LETM2, LGALS7, LGALS7B, LGALSL, LHFPL2, LIG3, LIMK2, LIN7C, LIPJ, LIPK, LIPM, LIPN, LMNTD1, LMO4, LMX1A, LNP1, LNX1, LPAR1, LPXN, LRCH1, LRFN5, LRIG1, LRP4, LRP5, LRRC10B, LRRC28, LRRC61, LRRC69, LRRC8B, LRRC8C, LRRFIP2, LRTOMT, LSM1, LSM12, LSMEM2, LTA4H, LTBP2, LTK, LUM, LURAP1, LUZP1, LXN, LYLDT1, LYNX1, LYPD4, LYPD6, LYPLAL1, LYSMD1, LYSMD3, LYSMD4, LYZ, LYZL2, LYZL4, MAB21L3, MAD1L1, MAD2L1, MADD, MAEA, MAK16, MALRD1, MANBA, MANBAL, MAP1B, MAP1LC3A, MAP1LC3B2, MAP2K2, MAP2K5, MAP3K11, MAP3K20, MAP3K8, MAP6D1, MAP9, MAPK3, MAPKAPK2, MAPKAPK3, MAPKBP1, MARK3, MAST2, MAST4, MBD5, MBLAC2, MBNL2, MCEE, MCHR1, MCM6, MCM9, MCU, MDH1, MDK, MECR, MED1, MED13L, MED19, MED23, MED30, MED8, MEF2A, MEF2C, MEFV, MEIOC, MEIS1, MERTK, MEST, METAP2, METTL1, METTL13, METTL15, METTL23, METTL26, METTL8, MFSD11, MFSD6, MGAT3, MGAT4A, MGP, MGRN1, MGST3, MIA2, MIA3, MICAL2, MICALL1, MIEF1, MINDY4, MKLN1, MKX, MLF1, MLIP, MLKL, MMACHC, MMP28, MMP7, MN1, MNT, MOV10, MPHOSPH10, MPHOSPH9, MPI, MPLKIP, MPPED2, MPV17L, MPZL2, MPZL3, MRAS, MRC2, MROH8, MRPL18, MRPL23, MRPL33, MRPL35, MRPL42, MRPL55, MRPS28, MRPS35, MRPS6, MRTFA, MSRA, MSRB2, MSTN, MTAP, MTARC1, MTERF1, MTFP1, MTHFR, MTIF3, MTMR3, MTMR4, MTMR9, MTRF1, MTRF1L, MTRFR, MTX2, MUSTN1, MUTYH, MVB12B, MXD3, MXI1, MXRA7, MYC, MYCBP, MYH11, MYH7B, MYLK4, MYO1A, MYO1D, MYO1E, MYOZ1, MYOZ2, MYPN, NAA60, NAALADL2, NAB1, NAB2, NABP1, NACA2, NADK, NAMPT, NAP1L5, NAPG, NARS2, NAV1, NBEAL1, NBN, NCALD, NCKIPSD, NCOA1, NCOA3, NCOA6, NCR3LG1, NDRG4, NDUFA10, NDUFAB1, NDUFAF1, NDUFAF6, NDUFAF7, NDUFB1, NDUFB8, NDUFC2, NDUFC2-KCTD14, NEBL, NEDD4L, NEIL2, NEK10, NEK4, NEMP1, NEMP2, NEUROD1, NFASC, NFAT5, NFE2L1, NFE2L2, NFKB1, NGFR, NHLRC2, NIP7, NISCH, NIT2, NKD1, NKIRAS2, NKX3-1, NLE1, NLRP1, NMB, NME6, NME9, NMT1, NNMT, NNT, NOB1, NOC3L, NOL8, NOSTRIN, NPHP3, NPPA, NPR2, NPR3, NPVF, NQO1, NR1H3, NR2C1, NRBF2, NRBP1, NRF1, NRG4, NRP2, NRSN1, NSD3, NSG2, NSMCE2, NSUN6, NT5C1A, NT5C1B, NT5C1B-RDH14, NT5C2, NT5DC1, NT5DC2, NTMT1, NTN4, NUAK1, NUCKS1, NUDT13, NUDT2, NUDT3, NUDT5, NUMA1, NUP37, NUP42, NUS1, NUSAP1, NXPH2, ODAD2, ODF2, ODF2L, OGA, OGN, OIP5, OLA1, OMD, OR10Q1, OR10W1, OR13J1, OR1S1, OR1S2, OR2B2, OR2C1, OR2H2, OR2S2, OR4A15, OR4A16, OR4A47, OR4A5, OR4C11, OR4C12, OR4C13, OR4C15, OR4C16, OR4C3, OR4C46, OR4C6, OR4P4, OR4S1, OR4S2, OR51F2, OR51S1, OR51T1, OR52I1, OR52I2, OR52L1, OR56A1, OR56A4, OR5AS1, OR5B17, OR5B2, OR5B21, OR5B3, OR5D13, OR5D14, OR5D18, OR5F1, OR5J2, OR5L1, OR5L2, OR5M10, OR5M11, OR5M3, OR5M8, OR5M9, OR5T1, OR5T2, OR5T3, OR6B2, OR6B3, OR6Q1, OR8H1, OR8H2, OR8I2, OR8J1, OR8K1, OR8K3, OR8K5, OR8U1, OR8U3, OR9I1, OR9Q1, OR9Q2, ORC4, OSBPL7, OSBPL8, OTOGL, OTUD4, OXCT2, OXER1, P2RX3, P2RY12, P4HA2, PA2G4, PABPC1, PABPC4, PAG1, PAIP2B, PAK6, PALLD, PALM2AKAP2, PAN2, PAPPA2, PARP4, PARPBP, PATL1, PAX6, PBLD, PBRM1, PBX1, PBX3, PCCB, PCDH17, PCDHA10, PCDHA4, PCDHA7, PCDHB16, PCDHGB4, PCMTD1, PCOLCE2, PDE11A, PDE3A, PDE4DIP, PDE5A, PDF, PDGFC, PDGFRA, PDILT, PDLIM4, PDLIM5, PDXK, PDZRN4, PELI1, PELO, PEPD, PEX1, PEX12, PEX13, PFKFB2, PFN2, PGM3, PGR, PHACTR1, PHC2, PHF12, PHF19, PHIP, PHKG2, PHLDA3, PHLDB2, PHLPP2, PHOSPHO1, PHTF2, PIAS1, PIAS3, PIDD1, PIEZO2, PIGF, PIGN, PIGV, PIK3CA, PIK3CG, PIK3R3, PIPOX, PITPNB, PITPNM2, PITRM1, PJA2, PKN2, PKP1, PLA2G12B, PLA2G15, PLA2G4B, PLA2G4D, PLB1, PLCB1, PLCB4, PLCE1, PLCG1, PLCG2, PLD1, PLEC, PLEKHA1, PLEKHG1, PLEKHH1, PLEKHJ1, PLEKHO2, PLK2, PLN, PLPBP, PLPP5, PLS1, PLXDC2, PLXNA2, PLXNB1, PLXNC1, PM20D1, PMCH, PMFBP1, PMM2, PNLDC1, PNO1, PNPO, POC1B, POC1B-GALNT4, POFUT3, POGK, POLI, POLR1A, POLR3G, POLR3H, POM121C, POMC, POMZP3, POP4, POU2F1, POU4F1, PPA2, PPCDC, PPCS, PPHLN1, PPIE, PPM1N, PPP1R14A, PPP1R15B, PPP1R1C, PPP2R2D, PPP3R1, PPP4R2, PPP6R2, PPWD1, PRAC1, PRB1, PRB3, PRDM5, PRDM6, PRELID1, PRELID3A, PRELID3B, PREX2, PRKAR2B, PRKD3, PRL, PRM1, PRM2, PRM3, PRMT2, PRMT3, PROCR, PROKR1, PROM1, PRR15L, PRR16, PRR21, PRRC1, PRRG4, PRRT2, PRSS50, PRSS53, PRSS54, PRXL2A, PSD4, PSEN2, PSMB7, PSMC3IP, PSMD5, PSME3, PSME4, PSMG2, PTEN, PTGDR, PTPA, PTPMT1, PTPN12, PTPN2, PTPN4, PTPRO, PTPRQ, PTPRT, PUM2, PUS10, PXDNL, QDPR, QPCT, QRICH1, QRICH2, QSOX1, QTMAN, RAB1A, RAB40C, RAD51AP1, RAD51C, RAD51D, RAD52, RANBP10, RAP2B, RAPGEF4, RAPGEF5, RAPH1, RARRES2, RASL10B, RASSF5, RASSF8, RAVER2, RBBP6, RBKS, RBM12B, RBM17, RBM45, RBM48, RBM6, RBMS2, RBMS3, RBMXL1, RBP7, RCN1, RDH14, RDH16, RECK, REEP3, RELCH, RELT, REN, REP15, REPIN1, RERG, RERGL, REV3L, RFFL, RFPL1, RFX3, RFX6, RGL1, RGPD8, RGS14, RGS17, RGS19, RGS6, RHBDD1, RHBDL1, RHOB, RHOBTB1, RHOT2, RIMKLA, RIMS1, RIOK2, RIPK2, RMDN2, RMI2, RNASEH2B, RNF103, RNF121, RNF122, RNF130, RNF139, RNF145, RNF146, RNF157, RNF180, RNF187, RNF2, RNF215, RNF40, RNF43, RNF6, RNFT2, RNLS, RPAP1, RPAP2, RPEL1, RPL11, RPL14, RPL27A, RPL37A, RPL41, RPLP1, RPN2, RPP25, RPRD1B, RPRM, RPS12, RPS13, RPS19BP1, RPS27A, RPS28, RPUSD2, RRAGC, RREB1, RRM2B, RRP15, RRP1B, RSPO3, RSRC1, RSRC2, RTCB, RTKN2, RTN1, RTN2, RTN4, RUFY4, RWDD2A, RXFP2, RXFP3, RYK, S100A1, S100B, SAFB, SAFB2, SAMD4A, SAMD8, SAMSN1, SANBR, SAP18, SBF2, SCAI, SCAMP5, SCFD2, SCGB3A2, SCIN, SCN2A, SCN3A, SCN5A, SCN7A, SCNM1, SCRN2, SCRN3, SDCCAG8, SDR42E1, SDR9C7, SEC11C, SEC22A, SEC24B, SEC31B, SEC61G, SECISBP2L, SEH1L, SELE, SELENOH, SELENOM, SELENOS, SEM1, SEMA3F, SEMA4A, SENP2, SENP7, SEPTIN4, SERINC2, SERPING1, SERTAD2, SESN1, SESN2, SESN3, SETBP1, SETD6, SETDB2, SEZ6L, SF3A1, SF3A3, SFR1, SGIP1, SGK1, SGO1, SH3BGRL2, SH3GLB1, SH3TC2, SHCBP1L, SHH, SHLD3, SHMT1, SHOC2, SHOX2, SI, SIK3, SIRT1, SIRT4, SKA2, SKIC3, SLC10A5, SLC13A4, SLC14A2, SLC17A1, SLC17A3, SLC1A4, SLC20A2, SLC22A1, SLC22A3, SLC22A4, SLC22A5, SLC24A3, SLC25A15, SLC25A17, SLC25A26, SLC25A37, SLC25A46, SLC26A3, SLC26A4, SLC26A7, SLC26A9, SLC27A2, SLC27A6, SLC2A9, SLC35A4, SLC35A5, SLC35F1, SLC35G1, SLC35G3, SLC38A1, SLC39A12, SLC39A13, SLC39A8, SLC41A1, SLC43A1, SLC43A3, SLC4A10, SLC4A1AP, SLC4A9, SLC5A11, SLC5A3, SLC7A11, SLC9B1, SLC9B2, SLC9D1, SLFN12L, SLFN14, SLITRK3, SLK, SMAD3, SMARCA5, SMARCAD1, SMARCC2, SMC3, SMG6, SMIM19, SMIM21, SMLR1, SMNDC1, SMOX, SMPD3, SMTNL1, SNAP25, SNAPC1, SNCAIP, SNN, SNRPA1, SNRPE, SNRPF, SNTB2, SNX10, SNX11, SNX16, SNX17, SNX19, SNX20, SNX24, SNX31, SNX6, SOCS1, SOCS2, SORBS3, SOWAHA, SOX5, SP2, SP6, SP8, SPAG17, SPATA12, SPATC1L, SPATS2L, SPG21, SPINK1, SPINK13, SPINK14, SPINK6, SPINT2, SPIRE1, SPRED2, SPRING1, SPRY1, SPRYD7, SPSB1, SPTAN1, SPTBN5, SRA1, SRCAP, SRP68, SRR, SRRD, SRRT, SRSF2, SSBP4, SSMEM1, SSPN, SSRP1, ST13, ST14, ST3GAL5, ST6GALNAC2, ST7L, STAG1, STAM2, STAMBPL1, STAR, STAT2, STAT3, STAT5A, STAT5B, STEAP1, STEAP1B, STEAP2, STEAP4, STIM2, STIMATE, STK33, STMP1, STN1, STRA6, STRIP2, STRN4, STUB1, STUM, STX16, STX1B, STYX, SUCO, SUFU, SUGCT, SULF2, SULT1C2, SULT6B1, SUMF2, SUMO1, SUN2, SVBP, SVIP, SWAP70, SYBU, SYN3, SYNGR1, SYPL1, SYT1, SYT17, TAB1, TACC1, TAF15, TAF1A, TAFA4, TAGLN3, TANGO6, TAPT1, TARS1, TARS2, TAS2R10, TAS2R8, TAS2R9, TASOR, TASOR2, TAX1BP1, TBC1D10A, TBC1D12, TBC1D23, TBC1D32, TBC1D7, TBKBP1, TBL1XR1, TBX20, TBX3, TBX4, TCAIM, TCEA2, TCF4, TCF7L1, TCP1, TCTN2, TDRD15, TDRD3, TEAD1, TENT5A, TERF2, TES, TESC, TESK2, TEX10, TEX14, TEX2, TEX47, TFAP2B, TFAP2D, TFEC, TGFB2, TGFBR1, TGFBR2, TGFBRAP1, THADA, THAP10, THAP11, THBS2, THOC5, THRSP, THSD4, THSD7B, TIE1, TIGD2, TIMM10, TIMM21, TIPARP, TIPE2, TK2, TLCD2, TMA7, TMC5, TMCO6, TMED3, TMED6, TMEM117, TMEM127, TMEM131, TMEM132E, TMEM144, TMEM161B, TMEM163, TMEM17, TMEM170A, TMEM170B, TMEM186, TMEM209, TMEM232, TMEM247, TMEM26, TMEM266, TMEM60, TMEM69, TMEM81, TMEM87B, TMEM91, TMOD4, TMPRSS13, TMPRSS4, TMPRSS7, TMX2, TMX4, TNFRSF11A, TNFRSF11B, TNFSF4, TNNC1, TNNT3, TNP2, TNRC6A, TNRC6B, TNRC6C, TNS1, TNS3, TOE1, TOMM70, TOP1, TOP3A, TOPAZ1, TOR1AIP1, TOR1AIP2, TOX, TOX3, TP53I3, TP53INP1, TP53INP2, TPD52, TPST2, TRADD, TRAF1, TRAF3IP3, TRAFD1, TRAPPC13, TRAPPC6B, TREX1, TRIM13, TRIM23, TRIM37, TRIM47, TRIM48, TRIM51, TRIM59, TRIM62, TRIM65, TRIM66, TRIM68, TRIM73, TRIM74, TRIOBP, TRIP12, TRIP6, TRIQK, TRMT61A, TRPC4AP, TSC22D2, TSEN15, TSFM, TSNAXIP1, TSPAN1, TSPAN16, TSPAN4, TTC21B, TTC23, TTC28, TTC29, TTI1, TTK, TTLL6, TTN, TUBA1A, TUBA1B, TUBA1C, TUT7, TWF1, TWIST1, TXLNB, TXN, TXNDC11, TXNDC5, TXNDC8, TXNIP, U2AF1, UBA7, UBASH3B, UBE2D3, UBE2H, UBE2I, UBE2R2, UBE2Z, UBN1, UBTD2, UBXN2A, UBXN4, UGP2, ULK3, ULK4, UMOD, UMPS, UNC45B, UNC50, UPF3A, UQCC5, UQCRQ, URI1, URM1, UROD, USH2A, USP19, USP24, USP25, USP33, USP34, USP35, USP36, USP37, USP44, USP46, USP53, USP54, USP8, UTP11, UTP25, UTP4, UTP6, UVSSA, VAC14, VAMP2, VAMP3, VAMP4, VAT1L, VDAC2, VEPH1, VEZF1, VEZT, VIPR1, VKORC1, VLDLR, VOPP1, VPS33B, VPS4A, VRK2, VWA3A, VWA3B, WAC, WARS2, WASF3, WASHC3, WASHC5, WBP1L, WBP4, WDPCP, WDR55, WDR6, WDR73, WDR75, WDR81, WDR90, WDTC1, WEE1, WFIKKN1, WIPF1, WNT2B, WSB2, WWOX, WWP2, XBP1, XPNPEP1, XPNPEP3, YAF2, YAP1, YBEY, YEATS4, YOD1, YPEL4, YTHDF2, YWHAE, YWHAH, ZACN, ZAP70, ZBED6, ZBTB16, ZBTB18, ZBTB2, ZBTB39, ZBTB41, ZC2HC1A, ZC3H10, ZC3H11A, ZC3HC1, ZCRB1, ZDHHC5, ZEB1, ZEB2, ZFAND1, ZFAT, ZFHX3, ZFP36L2, ZFP91, ZKSCAN2, ZKSCAN7, ZKSCAN8, ZMAT2, ZMYND12, ZMYND8, ZNF100, ZNF14, ZNF184, ZNF19, ZNF200, ZNF263, ZNF267, ZNF311, ZNF318, ZNF35, ZNF365, ZNF385B, ZNF407, ZNF429, ZNF43, ZNF430, ZNF438, ZNF486, ZNF493, ZNF500, ZNF506, ZNF514, ZNF518B, ZNF589, ZNF597, ZNF608, ZNF619, ZNF620, ZNF621, ZNF626, ZNF629, ZNF638, ZNF641, ZNF652, ZNF66, ZNF675, ZNF676, ZNF691, ZNF704, ZNF714, ZNF728, ZNF737, ZNF738, ZNF771, ZNF821, ZNF827, ZNF830, ZNF831, ZNF90, ZNG1A, ZNHIT6, ZNRF3, ZRANB1, ZSCAN16, ZSCAN2, ZSWIM9, ZZEF1
Column: Table5.xlsx-genes-Gene_symbol
Caption: variant to gene mapping making use of this chromatin conformation data is shown in **Table S5**  Click here for additional data file

Genes (222): ABCC9, ABCD3, ACVR2A, ADAMTS9, ADAMTSL3, ADK, ADO, AEBP2, AKIP1, AKR1B1, AMH, AP4E1, APOB, ARHGAP12, ARHGAP24, ARL6IP6, ARVCF, ASAP2, ATG7, ATP13A1, ATP13A3, ATP2B1, AZIN1, BCAS3, BCL2, BEND7, BMPR1B, C1GALT1, C1orf21, CADM2, CALCRL, CAND1, CARS2, CBFA2T2, CCDC158, CCT8, CDH11, CDH13, CDYL2, CENPE, CES2, CFAP300, CFAP418, CLEC18A, CLN8, CMIP, COL21A1, COL6A1, CPXM1, CREB3L4, CRIP3, CTNNB1, CWF19L2, CYBRD1, DAZAP1, DCAF16, EIF2AK4, ENO1, ENOSF1, ERN1, ESR1, F2, FAM168A, FBXO17, FBXO38, FER, FGD6, FGFBP3, FGR, FIGN, FKBP7, FLRT2, FNDC1, FTSJ3, FUBP1, GNB4, GOSR2, GRB10, GUCY1A1, H1-7, HAUS6, HAUS8, HAX1, HOXA7, HSD17B6, HYCC1, IDH2, IMPA1, IRF5, ITGB5, JAG1, JAZF1, JCAD, KAT2B, KCNK3, KLF14, KLHL25, LIMK2, LRCH1, LRRC10B, LRRFIP2, LTBP2, LYNX1, LYSMD4, MAD1L1, MALRD1, MAP1B, MAP2K2, MAP3K11, MAP6D1, MAST4, MCM9, MECR, METTL15, MLIP, MN1, MRC2, MRPL23, MTAP, MTRF1L, MXRA7, NAV1, NCR3LG1, NEDD4L, NEK10, NPR3, NUDT2, NUS1, ODF2L, OR2H2, OXER1, PBX3, PCCB, PCOLCE2, PFKFB2, PIAS1, PIAS3, PLEC, PLEKHH1, PLEKHJ1, PLN, POLI, POU4F1, PPP2R2D, PPP3R1, PPP6R2, PRDM6, PRKD3, PRXL2A, PSMB7, QSOX1, RAD52, RIMS1, RNF130, RPS28, RREB1, RRP15, RSRC1, RTN1, RTN4, RXFP2, S100A1, SCAI, SCN2A, SDCCAG8, SENP2, SENP7, SESN3, SETBP1, SGK1, SHH, SIRT4, SLC24A3, SLC25A15, SLC25A26, SLC25A37, SLC2A9, SLC5A11, SMOX, SNX16, SNX19, SNX6, SPATS2L, SRR, SSBP4, STYX, SUGCT, SULT1C2, SVBP, TARS1, TCF7L1, THBS2, THSD4, TNNT3, TNRC6B, TNS3, TSC22D2, TSPAN16, TWIST1, UBASH3B, UBXN4, USP36, USP53, UTP25, VAMP2, VLDLR, WAC, WARS2, WASF3, WASHC3, WIPF1, ZFAT, ZNF100, ZNF318, ZNF385B, ZNF638, ZNF652, ZNF827, ZNHIT6, ZRANB1, ZSWIM9, ZZEF1
Column: Table2.xlsx-Sheet1-Gene_eQTL
Caption: 98 out of the 905 lead BP-associated SNPs reflect a CADD score above 12.37 (**Table S2**)  Click here for additional data file

Genes (197): ABCA4, ACHE, ADAMTS9, ADAMTSL3, ADCY5, ADRA2B, AKR1C1, AMH, AOC2, APOB, AQP1, ATF1, ATP1B3, ATP4B, BCL2, C5, CALCRL, CAT, CCNB2, CCNE2, CD151, CD274, CDC25A, CDC7, CDK1, CDK10, CDK11A, CDK6, CHRM2, CHRNB3, COL21A1, COL28A1, COL3A1, COL6A1, COL6A3, CPN2, CPXM1, CRB1, CRELD2, CSNK1G3, CTNNB1, CTSB, CYP26B1, CYP4F3, DAG1, DCLK3, DHODH, DOT1L, DYRK4, EBPL, EFEMP1, EFNA5, ENOX1, ENPP3, EPHA4, ERBB4, ERN1, ESR1, EVI2B, FBN2, FER, FFAR4, FGFBP3, FGR, FKBP1B, FKRP, FLRT2, FRK, FST, GFM1, GHRH, GNAS, GPR12, GPR15, GSTCD, GUCY1A2, HAO1, HCRTR2, HDAC4, HS3ST1, HTR1D, IGFBP1, IGFBP3, IL17A, IMPA1, ITGA1, ITGA10, ITGA11, ITGA4, JAG1, KAT2B, KCNB1, KCNG1, KCNK18, KCNK3, KCNQ5, KDM4E, KLHL25, KYNU, LIMK2, LTBP2, LYZ, MAP2K2, MAP3K11, MAPK3, MARK3, MAST2, MAST4, METAP2, MGP, MRC2, MSTN, MYLK4, NCOA3, NEK10, NGFR, NMB, NMT1, NNMT, NPPA, NPVF, NRG4, NTN4, NUAK1, OGA, OR2H2, OXER1, P2RY12, PAPPA2, PARP4, PDE11A, PDE3A, PDGFRA, PEPD, PHOSPHO1, PIK3CA, PKN2, PLA2G12B, PLA2G4B, PLCG2, PLD1, PLK2, POMC, PRB3, PRKD3, PRL, PRMT3, PROKR1, PSMB7, PTPN12, PTPN2, PXDNL, QSOX1, RAPGEF4, RELT, REN, REV3L, RIPK2, RRM2B, RSPO3, RTN4, RXFP2, RYK, S100B, SCN3A, SCN5A, SCN7A, SERPING1, SGK1, SHH, SI, SIK3, SIRT1, SLC5A3, SMAD3, SMC3, SNAP25, SPINK6, STAT5A, STEAP1, STIM2, SULT1C2, TAF1A, TAFA4, TESK2, TEX14, TGFB2, TGFBR2, THBS2, THSD4, TIE1, TNFRSF11A, TTK, USH2A, UTP11, VRK2, WFIKKN1
Column: Table2.xlsx-Sheet1-Gene_predicted_as_druggable
Caption: 98 out of the 905 lead BP-associated SNPs reflect a CADD score above 12.37 (**Table S2**)  Click here for additional data file

Genes (20): ABCC9, ADRB2, APOB, ASIC2, CA7, CYP19A1, CYP1B1, DPP4, GLRB, MYC, NDUFC2, NEDD4L, PDE5A, PGR, PIK3CG, REN, SCN5A, SELE, SLC14A2, YEATS4
Column: Table2.xlsx-Sheet1-Gene_predicted_to_interact_with_current_antihypertensive_medicines
Caption: 98 out of the 905 lead BP-associated SNPs reflect a CADD score above 12.37 (**Table S2**)  Click here for additional data file

Genes (692): ABCC9, ABHD17C, ABO, ACE, ACOX1, ACTBL2, ACVR1C, ACVR2A, ADAMTS7, ADAMTS8, ADAMTS9, ADAMTSL3, ADCY3, ADCY5, ADGRL3, ADM, ADO, ADORA1, ADRB1, AEBP2, AFAP1, AGBL4, AGPAT4, AGT, AHRR, AIG1, AKR1A1, AKR1B10, ALDH8A1, AMH, ANK3, ANKUB1, ANO1, APOA1, APOB, APOE, APOH, APOLD1, AQP1, ARAP2, ARHGAP12, ARHGAP15, ARHGAP24, ARHGAP29, ARHGEF25, ARHGEF26, ARIH2, ARL14EP, ARL15, ARMH3, ARVCF, ASXL3, ATAD5, ATP10A, ATP12A, ATP2B1, ATXN7, AUTS2, B9D2, BAG3, BANK1, BANP, BCAR3, BCAS3, BCAT1, BCKDHB, BCL2, BDNF, BEND7, BMAL1, BMP2, BMP6, BMPR1B, BNC2, BRD1, BTBD3, BTRC, BUD13, C11orf24, C12orf75, C1GALT1, C1QTNF7, C1orf21, CABCOCO1, CACNA1C, CACNA2D2, CACNB2, CAMTA1, CAND1, CAPRIN1, CASZ1, CCDC141, CCDC197, CCDC30, CCDC33, CCDC68, CCKBR, CCM2, CCNE1, CCT6A, CD160, CD34, CDC16, CDC25A, CDC42BPA, CDH13, CDH17, CDK14, CDK17, CDK5RAP1, CDK6, CDKAL1, CDKN1A, CDYL2, CELA2A, CELF2, CENPP, CEP164, CEP68, CEP83, CERS5, CFDP1, CHD2, CHIC2, CHRM2, CITED2, CLDN23, CLEC16A, CLN8, CLNS1A, CLPB, CMIP, CMSS1, CNOT1, CNTN3, COG5, COL15A1, COL21A1, COL4A2, COL6A1, COLEC11, CPEB4, CPS1, CRACR2B, CRB1, CRIP3, CRK, CSNK1G3, CTAGE1, CTBP2, CTNNB1, CWC27, CYBRD1, CYP20A1, CYP27A1, CYP2C19, DACH1, DAZAP1, DBH, DCBLD1, DCDC1, DDAH1, DENND2A, DENND2B, DGKB, DGKH, DIO3, DIP2A, DIP2B, DLG1, DMRTA1, DNAJB4, DNM3, DNMT3B, DOT1L, DPEP1, DPF3, DPYSL2, DUSP1, DYNLRB1, EBF1, EDN1, EEPD1, EGFL7, EHBP1L1, EIF2AK4, ELAVL3, ELL, ENPEP, EPB41L2, EPC1, EPN2, ERAL1, ERBB4, ESR1, FAM13A, FAM168A, FAM193A, FARP2, FBN1, FBN2, FBRSL1, FBXL17, FBXL19, FBXO33, FER, FERMT2, FGD5, FGD6, FGF5, FGF9, FGFR2, FGGY, FGR, FHL2, FHOD3, FN1, FNDC1, FNDC3B, FOSL2, FOXC1, FOXD1, FOXF1, FOXK1, FOXN3, FOXO3, FOXO6, FRK, FZD2, G6PC2, GAB2, GABRA2, GATA2, GDF2, GIPR, GJA1, GLI2, GLIS3, GOSR2, GPATCH2, GPR20, GRB10, GRIN2B, GRM7, GSDME, GTF2B, GTF2I, GYPC, H1-7, HAS3, HAUS6, HDAC4, HDAC7, HDAC9, HFE, HGFAC, HHEX, HIPK2, HIVEP3, HLA-DQB1, HOXA3, HOXB7, HOXC4, HRCT1, HSF2, HSPA12A, HSPA4, HTRA1, ICOS, IER5L, IGF1, IGFBP3, IGFBP7, IL6, INO80, INPP5A, INSR, IRF6, IRX1, ITGA1, ITGA9, ITGB5, JAG1, JAZF1, JCAD, KANK1, KANK3, KAT2B, KCNB1, KCNJ11, KCNK3, KCNQ5, KDF1, KDM1A, KDM4B, KDM5A, KIAA0753, KIAA1755, KIF15, KIF26A, KIF2A, KLF14, KLF2, KLF5, KLF7, KLHL29, L2HGDH, LAMC1, LCA5L, LCORL, LDAH, LEF1, LHFPL2, LIG3, LIMK1, LIN54, LMO1, LRBA, LRCH1, LRIG1, LRP4, LRRC10B, LRRC69, LTBP2, MAEA, MALRD1, MAP2K2, MAP3K20, MAP4, MAPK4, MAPKBP1, MARK3, MAST4, MBNL2, MC4R, MCF2L, MCM9, MCPH1, MDM4, MECOM, MECR, MED13L, MEF2A, MEIS1, MERTK, MEX3C, MKLN1, MLF1, MLIP, MLXIP, MMP14, MN1, MORC3, MRAS, MRC2, MRPS31, MSI2, MSRA, MTAP, MTNR1B, MXD3, MXI1, MXRA7, MYEOV, MYH11, MYH6, MYO1E, MYO9B, NAA16, NACA, NAV1, NCALD, NCOA7, NCOR2, NDUFAF6, NEDD4L, NEK6, NEMP2, NFAT5, NFATC2, NHERF2, NIBAN2, NKD1, NNT, NOS3, NOX4, NPNT, NPR1, NRG1, NRG4, NRIP1, NRXN1, NSD3, NT5C1B, NTN4, NUCB2, NUDT3, OBI1, ODAD2, ODF2L, OGFRL1, OLA1, OPRM1, OR51E1, OR5B12, OSBPL7, OSGIN2, OSR1, PABPC4, PALLD, PAPPA, PAPPA2, PAX2, PAX8, PBX3, PCCB, PCDH17, PDE10A, PDE11A, PDE1A, PDE3A, PDE5A, PDE8A, PDGFC, PDLIM5, PDP2, PEPD, PFKFB2, PGR, PHACTR1, PHACTR4, PHC2, PHF19, PHIP, PHTF2, PIAS1, PIEZO2, PIK3CG, PIK3R3, PKD2L1, PKHD1, PKN2, PLA2G12B, PLCB1, PLCD3, PLCE1, PLCXD2, PLEC, PLEKHA7, PLEKHG1, PLEKHH1, PLK2, PLXDC2, PLXNB2, PNPT1, POC5, POLD3, POLN, POM121C, POU2F1, PPHLN1, PPL, PPM1A, PPM1E, PPP2R2D, PPP2R5E, PPP4R2, PRDM1, PRDM11, PRDM16, PRDM6, PREX1, PREX2, PRKAG1, PRKAG2, PRKCE, PRKD1, PRKD3, PROCR, PROM1, PRPF40A, PRR16, PRR20A, PRSS50, PSMD5, PSMG2, PTCD2, PTCD3, PTK2, PTPMT1, PTPRD, PYY, QSOX1, RAD52, RAMP2, RAPGEF5, RARRES2, RBFOX1, RBM26, RBM47, RBMS1, RBMS3, RBPMS, REEP3, RERE, RERG, RGL3, RGMB, RGS17, RGS6, RIN3, RNASEH2B, RNF130, RNF144B, RNF207, RRAS, RREB1, RRP1B, RSPO3, RTN4, RXFP2, RYK, SAMD4A, SBNO1, SCAI, SCN10A, SCN2A, SDCCAG8, SEMA4A, SENP2, SETBP1, SF3A3, SGIP1, SH2B3, SHOX2, SHROOM3, SIK2, SIPA1, SIRT1, SKI, SLC14A2, SLC20A2, SLC22A3, SLC22A7, SLC24A3, SLC25A37, SLC30A10, SLC30A5, SLC35F1, SLC39A8, SLC4A10, SLC4A1AP, SLC4A7, SLC7A2, SLC8A1, SLCO3A1, SLMAP, SLX4IP, SMAD3, SMG6, SMOX, SNRNP70, SNX19, SNX31, SNX6, SORBS3, SORCS3, SOX5, SOX6, SPATS2L, SPIB, SPRY2, SREK1, SSPN, STAM2, STARD6, STEAP2, STIM2, STK38L, STN1, STXBP5, SUGCT, SULT1C3, SVEP1, SWAP70, SYNPO2, SYT1, SZT2, TARS1, TASOR, TASOR2, TBL1XR1, TBX18, TBX2, TBX20, TCEA2, TCF4, TCF7L1, TDRD5, TENT5A, TERT, TET1, TFAP2D, TFCP2L1, TGFB2, TGFBR2, TGFBR3, THADA, THBS2, THSD4, THSD7B, TMEM107, TMEM108, TMEM161B, TMEM239, TMEM44, TNKS, TNRC6A, TNRC6B, TNS1, TNS3, TOP3A, TOX, TRANK1, TRAPPC9, TRHR, TRIM13, TRIM36, TRIM48, TRIP12, TRMT10C, TRPM7, TSHZ1, TSNARE1, TSPAN14, TTC28, UBAP1, UBAP2L, UBASH3B, UBE2D3, UBE2E2, UBE2I, ULK4, UMOD, UQCR10, USP34, VAC14, VCL, VEGFA, VPS54, WAC, WASF3, WDR1, WDR7, WDR90, WIPF1, WNT3A, WNT4, WT1, XPR1, XRCC6, YAP1, YEATS2, YES1, YTHDF3, YY1, ZAP70, ZBTB20, ZBTB38, ZC3HC1, ZCCHC2, ZEB2, ZFAND2A, ZFAT, ZFP36L1, ZMAT2, ZNF100, ZNF101, ZNF385B, ZNF423, ZNF462, ZNF467, ZNF516, ZNF618, ZNF638, ZNF652, ZNF804A, ZNF827, ZNG1A, ZNRF3, ZSCAN2, ZSWIM2
Column: Table1.xlsx-Sheet1-Locus_Name
Caption: BP traits (systolic - SBP, diastolic - DBP and pulse pressure -PP) to date (**Table S1**)  Click here for additional data file

Paper: PMC5894467
